Paper: PMC3610438
Source: Rummagene, which extracts columns of genes from supplementary tables. Genes are given as human symbols even where the study used another organism, and not in the table's order.

Column: dddt-7-149.nxml--Gene
Caption: CA, USA. The primer sequences and annealing temperature of the genes are shown in **Table 1**  Primer sequences and annealing temperature of the genes in RT-PCRDDB1RAD51XRCC5PCNAABCC4β-actin
Genes (5): ABCC4, DDB1, PCNA, RAD51, XRCC5
